Source: Rummagene, which extracts columns of genes from supplementary tables. Genes are given as human symbols even where the study used another organism, and not in the table's order.

Genes (10): ACTB ANXA5 B2M CD36 DCN GAPDH HDAC2 HSP90AB1 POSTN RAC1
Column: ijms-26-08060.nxml-Table_1-Gene

Paper: PMC12386967
